Source: Rummagene, which extracts columns of genes from supplementary tables. Genes are given as human symbols even where the study used another organism, and not in the table's order.

Genes (11): C5orf24, COL14A1, COL3A1, CYP1B1, DEPTOR, ELK4, LAMA4, MMP1, RNF145, SFRP1, TAF15
Column: main.nxml--Gene_symbol
Caption: levels were significantly lower in Myc-6-treated MG63 cells relative to those in untreated cells (**Table 1**)  List of genes down-regulated by the treatment with Myc-6NEAT1DEPDC6COL14A1MALAT1MMP1RNF145COL3A1LAMA4CYP1B1C5orf24SFRP1ELK4BE466173TAF15

Paper: PMC4048845
